Source: Rummagene, which extracts columns of genes from supplementary tables. Genes are given as human symbols even where the study used another organism, and not in the table's order.

Genes (260): DGKZ, CTNNA1, SEC11A, SATB1, MLLT11, MUS81, NDFIP2, TMED2, BHLHA9, KMT5A, EMB, PRMT7, MDK, HIC1, SREBF1, WDR73, UGT1A1, SLC23A1, MAP3K11, BORCS7, NMB, SLC66A2, CDC23, VPS51, KCTD18, NCAPD3, TXNL4A, SAC3D1, SEZ6L2, PCGF6, SGO2, STAT6, PSMB10, SLC7A6OS, HIP1R, RASD1, MAP4K2, EHBP1L1, RERE, TM7SF2, TVP23B, RNASEH2C, EIF1AD, KLC2, CDIPT, KIF20A, SNX32, C12orf42, ASAH1, BANF1, SLC12A4, RPA1, CHRM4, SRPK2, PGAP1, IL34, TDRD9, ZFP91, GTF3C3, DPH1, ZDHHC24, SFMBT1, ANKS6, GALNT12, NPIPB11, GPM6A, TNFRSF14, ADAMTSL4, DPEP2, SATB2, PLCL1, PLCH2, VPS45, PRPF8, GPHA2, CBR4, HSD17B6, MATR3, SLC25A45, PNMA2, NEMP1, CATSPER1, LPXN, HYDIN, ATP23, DACT1, PDE8A, CPNE8, AMN, PELI3, PLEKHO1, CACNB2, CENPT, MPPED2, SIPA1, H3C13, MAZ, LRRC9, NT5C2, RILP, DPYSL2, OR5B3, MARK3, PANK4, ESRP2, MVP, OR5B21, ZNF592, UGT1A7, PRDM16, TTC12, TMEM161A, KIAA0586, PLCL2, AP5B1, NLGN4X, GRIA1, BOLA1, ANKRD44, RDH16, RPEL1, ADSS1, KIF22, FOXG1, ADAMTSL3, ARL2, ASPHD1, TSNAXIP1, SNX15, ADAMTS7, CNIH2, CDC25C, SPATS2L, PRRT2, KAT5, NKX2-2, NEU2, RILPL1, STK31, DRC3, BAG5, ZBTB18, NACA, PRKCD, CCDC180, CACNA1C, OGFOD2, SLC39A5, PPP1R13B, FXR1, AKT3, DCP1B, NEK4, MEF2C, CNNM2, NTM, PEMT, SH3GL3, INPP5D, LTBP3, H3C15, RRP7A, CFL1, TTC34, SLC43A2, ASH2L, RBM26, HARBI1, DRD2, FCGR1A, NSD3, KCTD13, HES5, CYP17A1, ALG10B, QPRT, NAB2, RABGAP1L, TNRC6B, BAG4, OPCML, TKT, ITIH1, UGT1A6, SLC28A1, DDX55, HSBP1L1, TXNL1, GPR20, ABCB9, JAM3, SMYD4, DPP3, DARS2, PCNX3, DDHD2, H2BC18, ATP6V0A2, SCYL1, PALLD, MMEL1, KLC1, RAI1, ERRFI1, SF3B2, ATG16L1, SV2A, LRP1, ATP5MJ, PACS1, NFATC3, EFHD1, DCDC1, MZB1, PLPP5, SART1, ZSCAN2, GRIN2A, CDC42SE1, CTSH, ETF1, DPF2, PITPNM2, MFAP3L, SPRY2, MAJIN, SF3B4, COA8, MAD1L1, LGALS9C, LSM1, GABBR2, KCNG2, PRIM1, NCAN, GMIP, GOLGA6L4, OVOL1, VAC14, VPS37B, PLA2G15, SMG6, LCAT, ARL6IP4, OVCA2, SCARF1, PAIP2, CST6, RPS17, AMBRA1, ATG13, EFEMP2, AKAP13, CHRNB4, NXPH4, SIVA1, INA, ZNF536, SIL1, ANP32E
Column: mmc7.xlsx-Gene-SNP_pairs_with_loop_info-Table_S6_Relationships_between_MPRA-positive_variants_and_their_target_genes_using_Hi-C_data_related_to_figure_4; mmc7.xlsx-Gene_list_only-Table_S5_Relationships_between_MPRA-positive_variants_and_their_target_genes_using_Hi-C_data_related_to_figure_4
Caption: assigned 209 MPRA-positive variants to 272 protein-coding genes (hereby referred to as MPRAHi-C genes, **Table S6**)  Table S6. Relationships between MPRA-positive variants and their target genes using Hi-C data, related to Figure 4

Genes (265): CFL1, SMG6, H2BC18, SMYD4, PRPF8, ATP5MJ, RPS17, HSBP1L1, OVOL1, H4C15, AMBRA1, SLC66A2, MATR3, DGKZ, RPA1, KLC1, SREBF1, BAG4, SLC39A5, ARL2, ZNF592, QPRT, BOLA1, MAD1L1, RABGAP1L, ATP23, HSD17B6, ALG10B, PDE8A, ESRP2, FOXG1, HIP1R, PITPNM2, SCARF1, MEF2C, MFAP3L, PLCH2, C12orf42, ZSCAN2, ITIH1, PPP1R13B, KLC2, VPS51, TXNL4A, EFEMP2, RDH16, ADAMTS7, NEMP1, AKAP13, NLGN4X, DDX55, ZDHHC24, EFHD1, GOLGA6L4, CNIH2, ADAMTSL4, EMB, SLC23A1, INA, SCYL1, DACT1, OR5B21, UGT1A7, NEK4, RPEL1, HES5, DCDC1, LGALS9C, BANF1, RNASEH2C, LSM1, GTF3C3, PRRT2, SLC28A1, SATB1, SATB2, SLC12A4, SLC25A45, SNX15, LRP1, CENPT, AKT3, ETF1, SIL1, SV2A, CBR4, CYP17A1, PAGR1, NMB, OGFOD2, ATP6V0A2, OTUD7B, TTC12, KIAA0586, RAI1, GRIA1, PRIM1, ASH2L, DPP3, DPH1, DARS2, DPYSL2, STK31, CST6, UGT1A3, KCTD13, MAP3K11, CDC25C, PLCL2, SLC43A2, DRC3, KAT5, GRIN2A, PALLD, TMEM161A, FCGR1A, SART1, SFMBT1, OR5B3, MUS81, ERRFI1, PLA2G15, PRDM16, PEMT, HIC1, RBM26, SEZ6L2, NCAN, CACNA1C, BHLHA9, CDC42SE1, INPP5D, SEC11A, PCNX3, KIF20A, ZNF536, SLC7A6OS, NKX2-2, H2AC19, ZBTB18, SPATS2L, SH3GL3, SF3B4, WDR73, CTSH, CHRNB4, ABCB9, KMT5A, ADSS1, PLPP5, CPNE8, IL34, LRRC9, MAP4K2, NSD3, TM7SF2, RERE, TXNL1, SGO2, SNX32, ASPHD1, NTM, TDRD9, HYDIN, H3C15, ATG13, CDC23, PCGF6, SIVA1, SIPA1, LCAT, UGT1A8, CACNB2, MDK, CDIPT, CNNM2, VAC14, TTC34, GABBR2, ARL6IP4, EIF1AD, DPF2, EHBP1L1, PRMT7, ANP32E, TKT, DCP1B, MARK3, DPEP2, ADAMTSL3, MPPED2, ATG16L1, NCAPD3, VPS45, PLCL1, VPS37B, RRP7A, MZB1, PELI3, SPRY2, CATSPER1, ANKS6, KCNG2, NDFIP2, TMED2, UGT1A6, GPR20, RILPL1, AP5B1, ANKRD44, PNMA2, PACS1, PGAP1, HARBI1, DDHD2, SAC3D1, DRD2, JAM3, GPHA2, RILP, NACA, OVCA2, H3C13, NT5C2, ZFP91, KIF22, GPM6A, GMIP, TSNAXIP1, MVP, CTNNA1, CCDC180, MAZ, RASD1, STAT6, CHRM4, AMN, TVP23B, COA8, SF3B2, MAJIN, NAB2, TNRC6B, LTBP3, PRKCD, ASAH1, KCTD18, BORCS7, SRPK2, NPIPB11, TNFRSF14, LPXN, MLLT11, NEU2, GALNT12, FXR1, PSMB10, OPCML, PANK4, PLEKHO1, NFATC3, MMEL1, PAIP2, NXPH4, BAG5
Column: mmc7.xlsx-Gene-SNP_pairs_with_loop_info-Unnamed_1; mmc7.xlsx-Gene_list_only-Unnamed_1

Genes (98): THOC7, TSNARE1, CNNM2, CTSS, MDK, DRC3, LETM2, DCLK3, NDUFA6, BAG5, WBP2NL, NT5C2, PSMD6, HAPLN4, RFTN2, SNX19, WDR73, COA8, SLC45A1, PHETA2, SAXO2, GOLGA6L9, SLC9C2, ITIH3, NEK4, RC3H1, NMB, CYP2D6, SERPINC1, PPP1R13B, CHRNA5, SETD6, NAT8, NDFIP2, AKT3, INA, JKAMP, TPRKB, LSM1, TM6SF2, FTCDNL1, NGEF, MRM2, NMUR2, MCAT, DARS2, DDHD2, GLYCTK, ZSCAN2, GID4, ALKBH5, RANBP10, ATG13, RBM26, SMIM45, GATAD2A, CRABP1, NAGA, CNTN4, CTSK, RABGAP1L, FSHB, OGFOD2, DUS2, SFMBT1, ARL6IP4, GSDME, TOM1L2, SF3B1, HYKK, ZNF14, ITIH4, CUL3, MPPED2, ALMS1, TPPP3, GFOD2, GOLGA6L4, PPM1M, L3HYPDH, CPEB1, VPS45, PCCB, SNORC, ARL14EP, TYW5, PRMT7, ANKRD45, CDK2AP1, EMB, PLCL1, MTRFR, SRR, KCTD18, IMMP2L, TIMM10, BTBD1, DRG2
Column: mmc5.xlsx-Sheet1-Unnamed_7
Caption: eQTL signals, 130 variants (83%) exhibited the IDE (hereby referred to as IDE variants, **Table S4**)  Table S4. Comparison between MPRA-positive variants and eQTLs, related to Figure 3

Paper: PMC10589626
